Paper: PMC5960087
Source: Rummagene, which extracts columns of genes from supplementary tables. Genes are given as human symbols even where the study used another organism, and not in the table's order.

Column: 13148_2018_498_MOESM3_ESM.docx-0-UCSC_REFGENE_NAME
Caption: Clinicopathological characteristics of 5**3**  Table S2. Significantly methylated CpGs in bronchial washings of lung cancer. (DOCX 23 kb)
Genes (30): ADCY2, DRD5, EMX1, EVX1, FOXP4, GATA4, GDNF, H2BC12, HOXA11, HOXA9, ITPKA, OTP, PAX6, PDGFRA, PHF11, PITX2, PRDM14, PRDM6, PTPRU, RASSF1, RUNX3, SLC15A3, TAC1, TBX15, TFAP2A, TFAP2B, TOX2, TPM1, ZIC1, ZIC4

Column: 13148_2018_498_MOESM5_ESM.docx-0-UCSC_gene_names
Caption: shown. However, aberrant methylation of nine CpGs in RUNX3, MIR196A1, HOXA11, OTP, GATA4, PTPRU, SLC1**5**  Table S3. The correlation between pack-years of smoking and DNA methylation in 53 control groups. (DOCX 15 kb)
Genes (8): GATA4, HOXA11, OTP, PTPRU, RUNX3, SLC15A3, TFAP2B, ZIC1
